Paper: PMC4258192
Source: Rummagene, which extracts columns of genes from supplementary tables. Genes are given as human symbols even where the study used another organism, and not in the table's order.

Column: v1.xml-Table_1-Gene_family
Genes (13): AXIN1, DVL1, DVL2, FBXW11, FBXW4, FZD3, FZD4, FZD6, FZD7, WNT10A, WNT16, WNT3, WNT4
